Paper: PMC3140436
Gene lists read by software from the paper's tables and supplementary files (Rummagene). Names were converted to human gene symbols, whatever the organism studied; row order is not kept.

Column: v1.xml-Table_1-GENE
Genes (6): CSMD1, ERAP1, GJB2, PTTG1, SERPINB8, ZNF816

Column: v1.xml-Table_2-GENE
Genes (5): CSMD1, ERAP1, GJB2, PTTG1, SERPINB8
